Paper: PMC9638770
Gene lists read by software from the paper's tables and supplementary files (Rummagene). Names were converted to human gene symbols, whatever the organism studied; row order is not kept.

Column: mmc2.docx-3-Supplementary_Table_4_Nearest_genes_in_the_chromosomal_regions_that_are_associated_with_both_BPH_and_PCa_risk_3
Caption: Supplementary Tables 1–5
Genes (47): ADGRG1, ANO7, AR, ATF7IP, B3GAT1, BTNL2, CCHCR1, CIMAP1A, CLPTM1L, COL23A1, CTAGE1, DNAH11, DPM3, EEFSEC, FGFR2, GATA5, GATA6, GRHL1, GRIN2B, H2BC13, HLA-DRA, HNF1B, HSD17B2, KDM2A, KLK3, MAT2A, MPHOSPH6, MRPS18A, NKX3-1, OPHN1, PEX14, RBBP8NL, RBM19, RFX6, SAMD9, SLC25A37, SUGCT, TBX3, TBX5, TCF4, TERT, TLE3, TNRC6B, TP53, VEGFA, ZBTB38, ZNF462
